Paper: PMC4245817
Source: Rummagene, which extracts columns of genes from supplementary tables. Genes are given as human symbols even where the study used another organism, and not in the table's order.

Column: msu255.nxml--Gene
Caption: were pruned when subsampling the data to test for differences between functional categories. In **table 1**  Modern-Human-Specific Changes That Lead to an Amino Acid Replacement, Affect a Splice Site or Are Located in an UTR, and That: 1) Have BF > 10 in Favor of Selection Using Either the 1000G and CG Data Sets and 2) Are a Good Fit (P > 0.05) to the Selection Model Using Both the 1000G and CG Data SetsSF3A3USP33HIPK1DDR2THUMPD3ZCWPW2KIF9KLHL18ABHD14BPOC1ASLC9B1ELF2COX18RASA1STX1ANR6A1FAM178AFAM171A1SYVN1RBM4SPTBN2PRDM10FOXO1WDFY2CDH16CES2SSH2NCOA6SOGA1TNRC6BADSL
Genes (31): WDFY2 USP33 NCOA6 SLC9B1 MTCL2 POC1A KIF9 ABHD14B SPTBN2 SF3A3 FOXO1 COX18 TNRC6B CDH16 ZCWPW2 RBM4 PRDM10 FAM171A1 ADSL KLHL18 NR6A1 STX1A DDR2 RASA1 THUMPD3 SLF2 CES2 SYVN1 ELF2 SSH2 HIPK1
